Paper: PMC11900998
Gene lists read by software from the paper's tables and supplementary files (Rummagene). Names were converted to human gene symbols, whatever the organism studied; row order is not kept.

Column: ijms-26-02139.nxml-Table_2-Gene
Genes (20): BCL2L11 CD69 CDKN2B CXCL10 CXCL8 GAS6 HDAC9 IFNGR1 IGF1R IL1R1 NT5C2 PDGFD PIK3CD PMAIP1 PTK2 SMAD2 SOD2 TNF TNFSF13B VCAM1
